Paper: PMC7603202
Source: Rummagene, which extracts columns of genes from supplementary tables. Genes are given as human symbols even where the study used another organism, and not in the table's order.

Column: nutrients-12-03192.nxml--Enzymes
Caption: dehydrogenase (GAPDH), and triosephosphate isomerase 1 (TPI1) expressions than those of the 3G group (**Table 5**)  Canonical pathway analysis of hepatic enzyme expressions in the gluconeogenesis pathway between two groupsALDOBENO1FBP1MDH1PCGAPDHTPI1
Genes (7): ALDOB, ENO1, FBP1, GAPDH, MDH1, PC, TPI1
